Paper: PMC7572377
Gene lists read by software from the paper's tables and supplementary files (Rummagene). Names were converted to human gene symbols, whatever the organism studied; row order is not kept.

Column: 41598_2020_74956_MOESM2_ESM.xlsx-Table_S2-Table_S2_Cancer_predisposition_genes_selected_for_germline_analysis
Caption: omentum, small intestine, gastric, ovary, intransit lesion as well as 2 subcutaneous lesions (Table **S1**)  Supplementary Tables
Genes (164): EXT1, APC, SDHA, RET, SERPINA1, ERCC2, FANCD2, FANCC, DKC1, SMARCE1, ABCB11, PRDM9, SMARCB1, FAT1, TP63, GATA2, PMS2, GPC3, SDHB, NBN, SDHAF2, KRAS, RUNX1, DICER1, SUFU, UROD, NOP10, NHP2, NTHL1, HFE, SLC25A13, MEN1, FANCI, DROSHA, CDKN1B, EPCAM, CTR9, XPA, PTCH1, CDKN2A, BMPR1A, BARD1, KDR, ETV6, PALB2, CYLD, TSC1, DOCK8, PMS1, PTEN, MAP2K1, MAX, VHL, SETBP1, SOS1, PDGFRA, AR, GBA1, MET, FANCA, SDHD, SDHC, TSC2, BAP1, SPRTN, BRCA2, MRE11, LMO1, TMEM127, POLD1, APOBEC3B, SBDS, KIT, ERCC4, TGFBR2, MTAP, HRAS, LZTR1, AXIN2, NRAS, CEBPA, RHBDF2, PTPN11, BRIP1, MAP2K2, POLH, RAF1, ERBB4, FANCG, FLCN, TERT, SHOC2, EXT2, BRAF, WRN, CDK4, PRSS1, RAD51D, FAH, FAS, ERCC3, PRKAR1A, BRCA1, SPOP, CBL, ALK, SMAD4, STAT3, WAS, RECQL, FANCE, ATM, HNF1A, DDB2, BUB1B, HMBS, ERCC1, SH2D1A, XPC, PTPN13, TGFBR1, MSH2, RB1, FANCL, RAD51C, PHOX2B, MUTYH, SMARCA4, FANCM, TSHR, EGFR, BLM, ELANE, NF1, SRY, FH, MSH6, SH2B3, STK11, RECQL4, POT1, ERCC5, JMJD1C, GJB2, MPL, POLE, POLQ, CHEK2, FANCF, PRF1, ATR, CDKN1C, TP53, CDH1, NF2, ITK, COL7A1, MLH1, MITF, CDC73, WT1, CXCR4, PAX5, DIS3L2

Column: 41598_2020_74956_MOESM2_ESM.xlsx-Table_S3-Unnamed_1
Caption: omentum, small intestine, gastric, ovary, intransit lesion as well as 2 subcutaneous lesions (Table **S1**)  Supplementary Tables
Genes (22): SBDS, XPA, TYR, ATM, SDHA, BRCA2, NBN, MTAP, RAD51C, BRIP1, FANCC, CHEK2, ERCC3, MUTYH, CDKN2A, NTHL1, WRN, APC, MITF, RECQL4, BLM, BARD1

Column: 41598_2020_Article_74956.nxml--Gene
Caption: germline mutations in high-risk melanoma genes described as pathogenic in ClinVar and in the literature**2**  Germline mutations in the Queensland study cohort. Abbreviations: MAF minor allele frequency; AD autosomal dominant; AR autosomal recessive; BCC basal cell carcinoma; LB likely benign; LP likely pathogenic; NHL non-Hodgkin’s lymphoma; P Pathogenic; RF risk factor; SCC squamous cell carcinomaCDK4CDKN2AATMPOLHMRE11ARECQL4XPCMITFTYR
Genes (9): CDK4, ATM, CDKN2A, XPC, POLH, RECQL4, MRE11, TYR, MITF
